Source: Rummagene, which extracts columns of genes from supplementary tables. Genes are given as human symbols even where the study used another organism, and not in the table's order.

Genes (1778): IGFBP3, ZNF644, KCNE4, SDC3, POPDC1, GNAI2, NDE1, KDM3B, BAIAP2L1, CHERP, ASCC1, FOLH1, SFTPC, NOL11, RFTN2, PALS1, LAMA3, DPYSL2, EN2, ITPR3, NRBF2, MAP2K2, RCAN2, ZEB1, MXRA5, PCBP1, PARP1, TINF2, POLG2, CMTM7, STX2, CDH15, SERPINB2, P3H2, RAB2B, RPL8, PGBD3, SLC44A3, STX12, ZNF706, CD1D, HOXC13, RDH8, ADAM12, WIPF1, QKI, FAM177A1, CLN5, HCFC2, LIG4, SH3BP5, SLX4IP, ARL13B, SNAI1, DUS4L, ITGB1, GALNT7, PLA2G7, CSRP1, PLCG1, SLC35F3, CHMP4C, HSPG2, PBRM1, TRIM32, INA, CCDC3, MMP17, KRT6B, ZDHHC2, LARGE1, SH3KBP1, RBFOX2, MRPL24, ZNF428, AGFG1, CADPS2, GYG2, AGPS, THOC5, HAUS4, PMP2, ESRP1, HABP4, PODXL, ULK2, XK, SASH1, CNOT1, HDAC11, OTULINL, LMTK1, FBXO7, LIF, AP3M1, DKK3, ARHGAP29, RPS6KB1, S1PR3, TRHDE, IBTK, CRLF1, DNAH9, ST6GALNAC2, RSU1, MBOAT1, YY1AP1, COL4A1, PTGR3, CDON, STOM, CTTNBP2, TENT5A, TIPARP, PCDH20, CA13, SLC16A1, GAL3ST1, GALNT17, EXTL1, POLR1C, SMARCD2, ZNF536, RABEP1, EVA1C, KPNA3, GRAMD2A, GRIK4, PMEPA1, ADORA3, NDEL1, ACTC1, SLC7A2, GPATCH2L, TEKT3, RPS6KC1, GRIN1, LEF1, MELTF, PRDM16, PTPRG, LUM, IKZF4, CACNB2, BCL2, KIT, PXDC1, CLASP2, USP13, TMEM200B, ARHGAP22, HACL1, PITPNM2, MCM7, RAB23, GMPR, DGUOK, PSG9, ZNF672, KIAA1549L, ELOVL2, KCNJ2, ATP23, ITGA6, ATRAID, USP3, IRX3, PPM1K, SPRY4, DPYSL3, RBPMS2, NNT, JAM3, GFRA1, JUP, PTPRD, TP53INP2, U2SURP, ZFP3, ARPC5, PPP1R12A, ADM, IGF2BP3, CHST11, CEP57, COL13A1, PROS1, FGFR1, VWA5A, CRADD, KIAA1549, TMED10, ATOSB, ABLIM2, ZIC1, ASAP1, BIRC2, ARRDC4, FLRT1, IPO13, B3GALT2, OLFML2A, HECTD3, TCEAL2, EPM2A, HLA-B, ARK2N, CNN3, RAB18, ZNF641, NOM1, RAD1, COQ10B, LPL, SERPINA3, TAB2, TALDO1, TRIT1, GPRASP3, PRSS16, SH3BP2, DAPK1, FEM1C, CEP70, CCDC88A, RPUSD2, ARHGEF10, RDX, ATP9A, PRSS12, NELFCD, BRIX1, PDZRN3, OXSR1, IFNAR1, RAP1A, UTP23, ABR, STEAP1, F2R, PCDH18, TBC1D31, PLPP4, NPY5R, RXRA, MINDY1, RAPH1, SLC22A6, TEX2, PRKRA, SHISAL1, OSR1, GPR158, DAZAP1, MAN2A2, CERT1, MBNL2, MCOLN3, SRI, MOCS2, L1CAM, FYN, ADD2, TPBG, STEAP2, ADA, MAL, COL9A2, ROPN1B, GART, BSDC1, BTD, NUDT4B, MEX3C, LCP1, LMBRD1, FLRT3, ADAP1, LARP4, TMBIM1, CHST2, SEMA6A, PCMT1, CDH19, PLXND1, ANTXR2, PABPC1, HTRA2, CD74, RCVRN, MRPS27, PSTPIP2, ANAPC16, HS6ST2, ARFIP1, MSTN, ACVR1B, NOX4, TBC1D10A, SH2D5, HDAC4, PURA, FSTL3, DLK1, RHOQ, SRSF8, PKNOX2, PTHLH, HKDC1, NT5DC1, WDR4, CYP24A1, CTSD, TFB1M, BMP1, PNMA1, SPRYD3, ILF3, ADAMTS3, CAPN1, SELENON, ACTR1A, PALD1, FANCE, TNFSF4, DNAJB2, MNMIP1, SEMA3G, KLC1, PMP22, DKC1, PLPP1, HMGA2, ITGB3, LGI4, HEATR1, PABPC3, BMAL1, CSTF1, WNT5A, PDHB, PILRB, FKBP1B, ELAC1, FAM76B, NKAPL, PXDN, RASGEF1A, ASAH1, RHOBTB3, PDGFA, PAQR8, TGFA, LETM2, LDB2, SLC25A12, PER3, H1-1, MAP3K1, SKP2, SEC16B, CDCA7, HPS1, MEF2C, FZD2, PEBP1, GOLGA7, PROM1, RBM11, SLC25A20, ELMOD2, VPS37B, INTS8, TNFAIP6, FOXG1, AKR1B1, GPRC5A, SNN, STAMBPL1, TRPM3, NCEH1, MAP3K5, CD63, ITGB5, LIN7C, PHF19, SLC44A1, RAVER2, ZBED1, TTLL7, IER2, GTPBP4, EVI5, CDC25B, MEIS2, BBOF1, RASD2, PPP1R1C, HSPA4L, FBXL2, TFPI, NOP58, HOXA13, SNRPA, NAALAD2, CHURC1, TRIB1, IGF2BP1, TCEAL7, SLC38A1, OTUD7A, RCBTB2, FBL, BTC, SPTBN1, YPEL2, CNR1, OTUD7B, DCAF13, CEACAM1, KLHL21, MAPK1, EHBP1, AOC3, SFXN5, TMTC1, ADGRA3, CFI, GAPVD1, AFAP1L2, VGLL4, GCNT1, LGTN, SH3BGRL2, NR4A1, RNF34, MYO1E, TBX3, CDK5RAP1, TWIST2, PHACTR1, CCDC90B, FRMD8, CPXM1, TUBA1A, SEC22C, SKIC3, GABARAPL2, SCARB2, INPP5F, PRUNE2, FBXO25, GATA3, CTNND1, TAFA5, TOP1, GET1, VIRMA, ANKRD12, TRAPPC4, RLIG1, KCTD13, TBC1D15, ADAMTS12, TMEM62, MAP1B, ITGB8, DOCK10, ZDHHC23, ERBB3, RINT1, H2BC5, PCOLCE2, ARHGAP26, SLC51A, SGCB, DBNDD1, NRBP1, SMTN, NRP2, TTI1, FAM234B, CAMTA1, MRGBP, TRIM58, NRXN3, PRRT2, NECAB2, COL9A3, IMPACT, ARHGAP5, INSC, ACP6, DYSF, RNF175, SYT11, ZCCHC17, CNFN, YBX2, RASSF2, PPFIBP1, RPF2, ARHGEF12, CRBN, GALNT2, TXNL4A, ST8SIA5, CMTM5, ASAP3, DNER, CADM4, IRX2, FOXK1, MMP1, AIF1L, PFKFB4, OSTM1, MBD2, RORA, TPM3, GBE1, PIAS3, ZNF233, SH3PXD2A, COLEC12, LRIG1, RASAL2, BECN1, RASGEF1C, GALNT14, RBM7, PLAAT3, PLPPR4, IPO8, C10orf90, DNAJB5, P2RX5, FGF12, MICALL1, METRN, PFKFB3, PGM3, COL14A1, PLOD3, TMEM47, KCNMB4, TXNL4B, ANXA5, IRS2, SHC4, PARD6G, EFS, FBXO11, ALDH1A1, RHOJ, RHOA, TADA1, DHX15, PDCD2L, ZFPM2, CD99L2, S100PBP, ADAMTS2, MTA1, LRRC1, EFEMP1, RHEB, CREBL2, SLC41A2, SEMA3C, PRRX1, VSTM4, IL33, CDC42EP1, IGSF8, HGF, NAT10, ADAMTSL1, MARCKS, RIT1, TICRR, GPR137B, PHYHIP, HAS2, PBX1, DOK1, PRXL2C, BAIAP2, CASQ2, SPMIP5, YIPF4, STMN3, SOX2, TRERF1, RAP1GDS1, UNC13B, PEX5L, MME, CPXM2, RBMXL1, ADSL, RIPOR2, ITIH5, TTL, RHOG, GSN, CARD10, IGDCC4, UTP14A, HHIP, ANGPTL7, SMARCD3, RALBP1, RTKN, EYA4, PDE9A, PEPD, TMOD2, PTPRE, LPXN, SRPX2, LRRC8C, AMOTL1, CNTN4, MSX2, TCEAL3, MPZL1, UFM1, GAS2L3, ETAA1, PLEKHB1, LIN28B, PHF14, FAS, MVB12B, SLC22A5, FZD7, BBS5, CCT3, USP8, TFAP2E, FBXL4, CXCL16, PPP2CB, SIN3A, MRPL32, PTPN12, SKIC8, PPL, CLIC4, DIRAS3, SLC35A2, PITX2, DNAJC1, SVIL, LAMP3, BCAT1, LHFPL1, GIT1, SLC35F1, PLSCR4, TBXA2R, FHL1, SOX9, SYN3, RGS3, TWIST1, SLC16A4, FBXL3, TNFAIP2, STOX2, MAP4, SLC22A17, SPATA6, HOXA3, RHOB, SUN1, ATP2A2, CALML4, TMEM273, PREP, MRPL33, FASTKD4, MTERF3, NRIP2, EPB41L2, GATA6, TMEM132B, STARD13, HPS5, BLOC1S2, TRIM2, GLRX2, CASP1, AKAP7, POLK, ARHGAP6, SF3B4, STARD3, SLCO4A1, CYSTM1, PRPSAP1, GCC2, INO80C, ID4, NOG, GULP1, IRF8, NEK1, TIGD2, HLA-DRB3, TMEM208, DYNC1I1, HYAL1, MOAP1, NIPSNAP3A, POU3F2, SLC25A22, SRGAP2, CHL1, BIN3, TRRAP, WDR75, KLF13, KCTD10, EIF2AK4, MRPL9, PDGFRA, SOX11, TMEM45A, SLC16A7, EIF2AK3, SPPL2A, FAM167B, ABCC4, RYK, IFI6, TCEAL9, LYN, TIMP2, AQP11, MBP, TULP3, ERBB2, SOX12, UBAP1, C6orf141, QPRT, SGCD, NRDC, FOSL2, FEZ1, MCAM, THSD4, HNRNPH1, TMEFF2, MAPRE3, PDLIM7, LOXL3, NFKB1, PTGES, COL11A1, ITPK1, ZNF337, KDM3A, HMCN1, LEPR, B3GNT2, FERRY3, PTPRZ1, EZH2, TJP2, SORBS2, DNAJC24, FERMT1, TMED3, N4BP1, GOLPH3, ENO1, APOD, ST3GAL3, FBXW7, LRRC20, CNPY2, LRP11, UBL3, GJB1, EPHB2, UBE3D, RNF144B, RPS6KA5, MRPL11, TMEM184B, ZNF649, MYDGF, SLC27A4, S100A4, RPL4, THUMPD2, MOSPD2, ECM1, KLK6, NAV2, ZEB2, SHTN1, RASSF4, SYNJ2BP, FCGRT, SPTSSA, SACK1D, HS3ST1, CLDN4, RGS17, DMRT1, ME2, ROPN1, PCDHB1, RHNO1, CCT4, TMC7, RAE1, CTSV, HMGB2, SOX10, ADGRG6, ABI2, FOXA1, GFAP, VKORC1, HOXC4, GPD1L, DIPK1B, LRMDA, RAB5B, TMEM17, FIP1L1, SLAMF9, VPS13D, GNAS, FERMT2, RHBDF1, QDPR, NCK2, AP1S2, DAP3, PLGRKT, TNFAIP1, SLC39A11, CELSR3, HIVEP3, TBC1D7, FXYD3, TASP1, UPRT, SAMD9, C14orf39, MTIF3, PAPSS2, SERINC1, MANEA, VGLL2, GNG7, ASPHD1, RPRD2, ERC2, BNC1, MRO, HEPH, TXK, AQP1, CHUK, RNF150, CHST3, PTGFRN, HS3ST3A1, LIMK2, MOXD1, TUBB2A, CAPRIN1, DNAJA4, CTSC, SLC14A1, PAX6, RUBCN, ITGA5, VPS4B, CNIH3, FAM50B, MT1F, ITGB7, ANKH, PPP2R2B, SLC12A7, SERPINA5, PPARG, HR, KCNC4, KCTD7, DCTN6, ISYNA1, PNPLA8, DNAJC6, TRAPPC8, VAPA, RASA3, GFRA2, GASK1B, SCHIP1, EXOC4, CFAP410, VIM, KHDRBS3, TANGO2, CDC37L1, ZSWIM6, RELCH, F11, QTMAN, HSPA4, CALM1, CAB39L, PDLIM4, ANXA2, KLHL28, CRYGS, SCN3A, C3AR1, CD58, CLINT1, CLGN, PABPC4, ARHGAP15, HNRNPU, EEF1D, SPHK1, GOLGA5, GASK1A, PLEKHB2, SH3BGRL, DIAPH1, SFXN4, SH3D19, LAMTOR3, CDH13, DIP2C, PNKD, UBB, PPARGC1A, SLC18B1, LMO4, SH3GL1, RNASE1, REEP3, RIOK3, NXPE3, KCNAB1, TMEM59L, PRRG4, LDOC1, ARHGAP12, DMXL1, CLASP1, AURKA, CAPN5, DAG1, THY1, GUCA1C, TM6SF1, NIPSNAP1, GRIK2, SIRT2, GATM, SUN2, TOLLIP, GTF2I, PRTFDC1, RAB7B, SUMF1, DMTN, SF3A3, ZNF2, JCAD, MAOB, SLC15A4, PEA15, PRMT6, PICALM, CDC42EP4, DUSP3, SRBD1, RIOX2, NTNG1, TMC6, MTARC1, PPP4R4, EIF3H, PDE5A, ABCG1, PDE3B, SPARC, VAMP2, NFIB, ACYP2, TNFRSF21, MAP1LC3B, PDE7A, WDR45B, WWOX, ZCCHC3, KCNJ13, CELSR2, F2RL1, UNC5B, SNRNP27, MERTK, TEX10, CLRN1, SLITRK6, NAV3, P4HTM, ACTR10, BCKDHB, EEF1AKMT3, COL18A1, PDP1, AKAP1, MIGA1, PTCD1, RASSF8, EIF3D, NGF, ITPKB, BIN1, LIPG, MPZ, ANKRD34A, LRRC8D, DNAAF5, ART3, MMP16, PRIMA1, MTM1, SPATS2, ANP32B, CDH11, SHISA4, TPCN2, ADGRL1, TLE4, HSBP1, PPP2R3A, TAMALIN, SOX13, MYO1B, PDE1C, DNMT3B, KATNAL1, NFIA, AP5M1, SCYL2, DCBLD2, PIAS1, ZMYND11, SESN3, MTMR9, TRPC3, BCL2L2, PLOD1, PITPNA, COL7A1, SEC14L1, NICN1, MRPS9, FBN2, CRHBP, EML4, KLRB1, TMEM59, DLX5, TSKU, XKR4, DCSTAMP, NGFR, SHOX2, MAP4K5, CDC42SE1, COL6A2, FMNL2, SSBP4, ARB2A, TRPA1, LIG1, ANKRD50, CSRP2, PRMT2, CCT7, COCH, PROSER2, PLS1, JADE2, FMNL3, CAND2, RAB5A, ISOC1, WNT5B, DCLK1, IQGAP2, CALB2, CCDC88C, FLI1, BPGM, SLC35D2, MYBBP1A, GABARAP, SIX1, SLC1A3, HAGH, RFX4, UBE2A, SLC16A9, RHOU, GMEB2, PORCN, RAB14, BLOC1S1, ARHGDIB, TIMP3, NDRG4, NUDT4, EPB41L4A, BMP8A, ZNF215, HLA-DRB4, GPC1, CD200, SDR16C5, MGAM, REC8, TCN1, UBA3, PLEKHA4, SUFU, LYZ, MAP3K14, LRRC15, SRSF6, ZNF354A, STK40, POT1, FREM2, TFAP2A, DYNC1LI2, CBR4, KAT2B, EXD2, KCNK1, RUVBL1, GNAI1, FAM53B, FPGS, ADPRH, CDK16, SLC38A4, PLCB1, GPER1, RUNX1, DNAL1, DDX10, GADD45B, FOXP1, LCLAT1, CBLB, RP2, FAM167A, AQP6, GLCCI1, ASAP2, TRMT5, CD59, ADD3, LAMP2, EAPP, EFNB2, MICAL3, GAP43, TTYH2, AIFM2, CABLES1, CPA4, CNTNAP1, CCSER2, CCDC80, ABHD12, KIAA0513, MBL2, RHOBTB1, KIF13B, ADAM23, RAB27A, CAPN3, OCIAD2, TMEM229B, UCN2, VPS26C, DNALI1, TMEM156, ARSJ, IER5, LRRFIP2, RBPJ, ARHGEF7, FAM204A, IMMP2L, ATG13, APBA2, NT5C3A, SHISA2, LOXL1, MALT1, COL6A3, ACBD5, ST3GAL4, ARHGAP28, NES, CD55, VAMP3, GRIA3, FIGN, UQCC1, SLC17A9, CYP7B1, BORCS7, NPM1, RAP2A, SLC19A2, NLGN4X, HLA-DQB1, FOXD3, TARS3, GABPB2, CBX2, MMP15, STAT5B, THTPA, NDUFV1, ABCB4, LRP5, ATP6V1E1, POU2F3, HSPA12A, MDK, HMX2, IFNAR2, DHFR2, CIBAR1, SERPINE2, RNF115, ISL1, DMAC2L, BNC2, BRSK1, COL4A5, PSD2, RAB33B, PAX3, RBM12, TMEM139, GMFB, KIFBP, CBFB, CACNA1D, SMARCA4, ACAA1, LAMA2, BTG1, CPSF3, PTP4A3, OAF, AVPI1, FAF2, LPCAT2, HLA-DRA, OAT, ANO3, DGKD, RAB9A, TLR1, AMZ2, CDR2L, TMEM67, SRP68, SEPHS1, PCDH17, PSIP1, SHC1, SHROOM3, HSP90AB1, LRRN1, PLXNB3, SLCO2A1, NAGK, RBM15, EXOSC7, IARS2, MYO6, P4HA2, MTREX, TMEM201, EEIG1, ADAMTSL3, DCHS1, ETS2, ALDH5A1, TOGARAM1, FGL2, WDR12, TNKS2, MAP2K6, EGLN3, SWAP70, IRAK1, ATP10B, FXN, BICD1, NRDE2, PPP1R13B, KRAS, SSUH2, PPM1E, PCBP4, ZC3H6, HBEGF, UBXN2A, ZNF521, MECOM, CANT1, BEX4, TMEM86A, GKAP1, ABAT, HNRNPH3, BACE1, ANO6, SELENOT, PDHA1, CHRM1, ZNF25, POPDC3, HRH1, WSB2, WIPF2, PCDH1, RBM3, CENPV, SIX4, C20orf96, SOWAHA, PIEZO2, SELENOW, CTNNA1, SNX4, ROBO1, STX7, FOXF1, AGA, TPMT, WT1, NHERF1, JHY, DLG3, CHST8, TMPRSS5, NPTN, IL11, LURAP1, MB, ZNF280C, LRAT, MATN2, TRAF3IP2, CPVL, CAP1, TLDC2, SGSM3, DUSP8, MLLT10, FGD6, FARP2, TNNT1, TLN2, PTGS2, ITGB1BP1, VPS72, RASSF1, MED15, DYNLT3, SLC31A2, MYL6, KLHL26, SH3BGR, DDX56, MEIS1, ATP6V1B2, ACSS2, QPCT, ZFAND1, SEMA6B, PARD3, CNN1, KDM1B, GATA2, SARAF, C1orf198, RDH10, CACHD1, FBLN2, FBLN1, KIF5B, SAV1, MACROH2A1, KLHL42, PRDM13, EXT1, H1-10, PLAAT2, MACROH2A2, HSPB2, SNX24, ANKFY1, TMEM200A, RPS6KA3, DIP2B, PIM1, SNCAIP, CHPF, BAG2, STK35, TMEM107, ENO2, SUMF2, IMPA1, CDK2AP1, HACD2, NCOA4, LYST, IGSF9B, CHMP4A, RNF38, RBM20, SELENOK, TMEM71, RAB20, TAX1BP3, ZMYM5, ABLIM1, FASTKD2, SEMA3A, TNFRSF10A, DDX27, GREM1, COL6A1, GNG2, ASTN1, RGS2, BMP4, CTSO, SATB1, CDCA7L, BBOX1, TBCCD1, NUDT3, HSPA6, HEATR5A, CRK, BATF3, GPM6B, ARPC1B, TSPAN15, TAF1D, COG6, UBE2D1, C17orf75, HLA-DRB1, MDH1B, DMRTA2, MAP7D1, EGR3, SPAG9, MINDY3, IDE, FAM219A, UTP4, SLC15A3, POU4F1, NIBAN2, KIF16B, UEVLD, TMEM184C, ICE2, HOXA2, ARMH4, ASPA, FBXO36, BPTF, EGF, NETO2, TAC1, CPE, WDR36, DGAT2, FNTB, ANK3, ARHGAP1, CSPP1, AQR, HLA-DPA1, SMAD3, TBC1D4, KHDRBS1, FOXE1, KCNMA1, DORIP1, RNASET2, MYO5A, CXXC5, TMEM9B, PDAP1, NAPA, MTERF4, SLC37A2, PKP1, BMP2, SMAD4, EN1, PLP1, CTSH, ACER3, CHST15, PSAP, S100A1, NTRK3, SRPK1, ABHD2, CLN8, GPR155, ERRFI1, FRMD5, UBC, RB1, ELOVL7, DCTN2, FCHSD2, BACE2, PRPF4, LRP4, FRMD4B, PLEKHH1, DNPEP, DEPDC7, STK11IP, RAB10, FCGR2B, KCNS3, C1QTNF3, HMG20B, ATP1A1, MTMR1, SPRY1, KIAA0232, RCAN1, TMEM39B, NKX3-2, TRIM37, RARA, AGO2, STC2, MFAP5, SCCPDH, CLMN, COBL, CPT2, EPHB4, RNASEH2B, PTPRM, ANGPTL4, ATP8B2, TMTC2, INHBA, STAMBP, EFCAB14, TICAM2, GFRA3, BBS12, RPRD1B, IL1RAP, VAMP5, ARHGAP31, BTBD10, PRPF6, CD302, NPTX1, TBPL1, PITHD1, ISLR, NLGN3, SEMA3B, MIDEAS, EDNRB, TBC1D8, PELP1, PHLDA3, COL5A3, MIA, ASXL1, PTPRS, HLA-DQA1, FCGR2C, UTP18, GFPT2, L3HYPDH, PDGFB, MAF, WEE1, TM4SF1, ARF4, WDR76, FURIN, FCRLA, DENND3, TKTL1, AK3, HLF, CLSTN1, HTT, HDHD2, TRAPPC10, GLCE, NR4A2, FDX1, NRCAM, CELF2, ATG101, MTMR4, FEZ2, FOXN2, DPF2, SETBP1, GLTP, HLA-DQA2, CNP, ARID4A, FAM216A, GRM2, TMED5, ZNF618, DTNA, CDKN2A, DHH, IGSF11, TRDMT1, GOLT1B, ANKRD28, ADGRG1, MCHR1, HPCAL1, GPR37, HK2, PDGFC, PCID2, TAB3, FABP4, CNRIP1, COL4A6, SGPP1, TGFBR2, LGI1, AZGP1, S100B, KLK8, GIPC1, PFKP, LIFR, FAM20C, IP6K2, ALDH7A1, HTATIP2, MMP14, TCP11L1, ZNF804A, PCOLCE, SORBS1, FOXD1, RNF128, BHLHE40, ADAMTS6, GAS7, SWI5, AMIGO2, TENM4, DCAF12, ZMIZ1, CTNNAL1, ANKRD6, MFSD12, ATP6V0E2, GAREM1, RCHY1, CD36, TRUB2, EPB41L3, ADK, AMACR, DNAJC3, MYL9, CC2D1B, GPRC5B, SOX5, HADH, HOXB13, MSH6, C11orf24, FABP7, EGFR, ANK2, CDK18, DACT1, PDPN, PJA2, PLEKHO1, MYOT, NUCKS1, TCF20, ZNF697, KCND3, ARHGEF26, PLAU, LRRTM2, NAPEPLD, CTSK, ANXA3, CLCF1, ATIC, CRYAB, TMEM9, SOCS3, SH3GLB1, DUSP18, UPF3B, TNNT2, C22orf23, CLIP4, VCAN, DENND5A, HEXIM1, RGS16, WASHC4, SLC16A14, RNF13, MAP3K20, DUSP9, ABHD6, PMAIP1, SOX8, TAF4, BASP1, SPECC1, PIK3R1, OSGIN2, EXOSC10, ZIC2, SCLY, PIGL, EMP2, SLC38A2, PGAP4, FOXA2, UGT8, MYO16
Column: emmm0001-0236-SD1.xls-2_827_cell_culture_gene_list-Unnamed_1
Caption: differentially expressed that we, then, subjected to two-way hierarchical tree clustering (Fig 1 and **Table S1**)

Genes (12): CDC42SE1, DPYSL3, CRADD, FLRT3, FOSL2, CDH13, GFRA1, ACSS2, BNC2, HDAC11, EPB41L4A, EYA4
Column: emmm0001-0236-SD8.pdf-0-Common
Caption: differentially expressed that we, then, subjected to two-way hierarchical tree clustering (Fig 1 and **Table S1**)

Genes (11): NPY5R, ISL1, MAL, LOXL1, ITPR3, PITPNM2, PAX3, PPFIBP1, IGF2BP1, RAP1A, TSKU
Column: emmm0001-0236-SD8.pdf-1-HRB
Caption: differentially expressed that we, then, subjected to two-way hierarchical tree clustering (Fig 1 and **Table S1**)

Genes (11): SUFU, UBAP1, SAV1, SHOX2, SIX1, SEMA3A, SUN2, RXRA, SOX2, SH3PXD2A, RFX4
Column: emmm0001-0236-SD8.pdf-2-RAP1A
Caption: differentially expressed that we, then, subjected to two-way hierarchical tree clustering (Fig 1 and **Table S1**)

Genes (403): SIX1, DDX27, SRPK1, NPM1, TMEM39B, GTPBP4, SHISA2, DKC1, RGS17, SFXN4, MRPL9, BATF3, C20orf96, TM4SF1, MECOM, FOXE1, ZNF354A, PILRB, SEC14L1, P2RX5, CACNB2, LIFR, CAND2, MRPL24, FASTKD4, SSBP4, NOP58, SOX12, PDE7A, NOL11, LRRC1, ETAA1, EZH2, MTERF3, DNER, F2RL1, RBM20, DIPK1B, FAM234B, BAIAP2L1, CDC25B, CNFN, DLK1, LCLAT1, PLA2G7, PPARGC1A, GMEB2, CPXM1, TRMT5, HMX2, NELFCD, TOP1, CPVL, COL4A5, RPS6KB1, SCLY, DHX15, SLC22A5, CTSH, COCH, TRERF1, SLC12A7, ISOC1, DNMT3B, LYN, BMP2, ZNF337, DGAT2, PARD3, UTP14A, DDX56, IGF2BP3, C6orf141, PIGL, AKAP1, PRRT2, HGF, CYP24A1, CCT7, SLC35F3, RHOBTB3, SLC38A4, LGTN, EML4, LIN28B, WEE1, SLCO4A1, FXN, JUP, PIEZO2, RAE1, SKP2, GLCCI1, SEMA3A, RPL8, ADGRA3, CCT3, DMRT1, UTP4, MAP3K14, EEF1AKMT3, CDC42EP4, NKX3-2, SF3A3, TRPC3, SLCO2A1, DIAPH1, HADH, SLC16A9, BMP4, MRPS27, CBX2, SACK1D, TRRAP, CPSF3, PARP1, PDHA1, ADGRL1, PPARG, RPF2, RHOU, CELSR3, WDR36, ELOVL2, WDR4, ISYNA1, ICE2, MAP2K6, PTP4A3, RPRD1B, SUN1, CCT4, SLX4IP, PNKD, HEATR1, CDCA7L, LIG1, CEP57, HS6ST2, PSIP1, DNAAF5, DMRTA2, RBPMS2, SEMA6B, QPRT, GPRC5A, CENPV, LRRC20, CSTF1, CNOT1, VGLL2, RUVBL1, ZDHHC23, PELP1, EYA4, CDCA7, S100PBP, HNRNPU, MDH1B, CHERP, SHC1, GATA2, IRF8, LEPR, DUSP9, ASXL1, FBXO11, TM6SF1, PRSS16, EN2, AURKA, HOXA3, FBL, IGF2BP1, UPF3B, TTI1, SIN3A, SDR16C5, SEPTIN3, UBE3D, AMZ2, INA, KHDRBS1, HNRNPH3, RPUSD2, LPL, HHIP, FLI1, USP13, UTP23, NUCKS1, FANCE, WDR75, LAMA3, TNNT1, SF3B4, NT5C3A, STK35, CTSV, POU4F1, DENND3, GPRC5B, NIPSNAP1, ISL1, PPP4R4, SH3BGRL2, MTREX, STMN3, FOXG1, MRPL32, MSH6, ILF3, HLF, CXCL16, ALDH5A1, VIRMA, CD302, SLC14A1, WDR12, FBLN1, CIBAR1, UTP18, CEP70, ZIC1, ADSL, C14orf39, TCF20, MTMR4, PDE3B, VPS72, DPF2, DCHS1, TBC1D31, HOXB13, ANP32B, HOXA13, HOXA2, C17orf75, DAP3, YY1AP1, PDE9A, ABLIM1, SLC16A14, MACROH2A1, ANKRD34A, DDX10, PLS1, EIF3H, AQR, ZCCHC3, HOXC13, PDCD2L, SNRPA, GMPR, LIPG, PPP1R13B, PALD1, DAZAP1, ZNF280C, PHF14, U2SURP, PPL, ZNF804A, GYG2, IARS2, RNF175, DUS4L, COL4A6, MTA1, CD1D, HSP90AB1, XK, MTERF4, EFNB2, IRAK1, GART, ESRP1, PABPC1, BRIX1, LAMP3, IQGAP2, ADD2, CANT1, CPA4, ERC2, HSPA4, GABPB2, EXOC4, NAT10, FASTKD2, UQCC1, RAVER2, ARHGAP28, YBX2, POLR1C, H2BC5, WT1, HNRNPH1, OTULINL, PABPC3, MCM7, RGS2, EIF3D, MRPS9, MAP3K1, HAUS4, TMEFF2, RPRD2, GALNT14, CMTM7, PTPRD, ASTN1, ATRAID, CDK5RAP1, LRP5, CALML4, FRMD4B, PPM1E, AGO2, GTF2I, KDM3B, FOXA1, GKAP1, RPL4, FZD2, PRDM13, SNCAIP, SEPHS1, GATA3, SCN3A, MTMR1, TMEM156, TICRR, HSPA4L, LETM2, CSPP1, ALDH7A1, NETO2, TIGD2, SH2D5, VWA5A, TAF4, POT1, CLGN, TAF1D, POLG2, NECAB2, PAX6, INTS8, FOXF1, TNFRSF10A, RBM15, EPHB2, PIAS1, PRPF4, TMEM9, TRPA1, SMARCA4, CCDC88C, MDK, PRPF6, ASAP1, MRGBP, PLCG1, TRIM37, PROM1, NAALAD2, MCOLN3, DCAF13, TJP2, FAF2, FOXA2, SLC7A2, HMGB2, TCEAL2, SRSF6, PSG9, PTCD1, ZFAND1, PIM1, TBC1D8, ABCG1, WDR76, ACVR1B, ELOVL7, CCDC3, H1-10, FABP4, TMEM200B, MRPL11, LDOC1, PCID2, DGKD, TADA1, EEF1D, SOWAHA, RBM12, ZIC2, TMEM201, GPR37, SRP68, EGLN3, NDUFV1
Column: emmm0001-0236-SD2.xls-C1-Unnamed_1
Caption: differentially expressed that we, then, subjected to two-way hierarchical tree clustering (Fig 1 and **Table S1**)

Genes (62): CPA4, HMGB2, CCT4, CCT7, SRPK1, PRPF6, PPARG, INA, MRGBP, H2BC5, LAMA3, RAE1, NPM1, SRSF6, DMRT1, MACROH2A1, DAZAP1, BMP4, PPL, KHDRBS1, HGF, MAP2K6, SHC1, LIG1, RGS2, AURKA, SNRPA, RUVBL1, PRPF4, POU4F1, PAX6, WEE1, CDC25B, H1-10, ZIC2, CBX2, CD1D, EML4, EZH2, HNRNPH3, MDK, SEPTIN3, EFNB2, ILF3, PARD3, SEMA6B, ZIC1, TRRAP, SF3B4, PPARGC1A, MCM7, BMP2, SEMA3A, FASTKD4, SF3A3, CDK5RAP1, PPP1R13B, DKC1, SKP2, WT1, DHX15, VWA5A
Column: emmm0001-0236-SD2.xls-C1_enriched_ontologies-Supplementary_Table_2_-_Detailed_cluster_and_biological_association_gene_lists_clusters_C1_-_C5
Caption: differentially expressed that we, then, subjected to two-way hierarchical tree clustering (Fig 1 and **Table S1**)

Genes (75): LOXL1, CPE, ANGPTL4, RAB23, ITGA5, SPRY4, IL33, AOC3, ARHGAP22, JCAD, ITGB5, LIF, DACT1, NPTN, WNT5B, C10orf90, APOD, DCSTAMP, RORA, INHBA, MFAP5, COL6A2, ARHGAP1, PTHLH, CDH13, MYO1B, WNT5A, FAS, FOXD1, SORBS2, ARHGAP31, TAC1, BAG2, CPXM2, ADAMTS6, PRRX1, BCAT1, AQP1, VCAN, PODXL, CD36, RGS3, MGAM, CTSK, PFKP, HAS2, COL6A1, TWIST2, LUM, CHST2, SHISAL1, SGCD, UNC5B, PLPPR4, HK2, DPYSL2, TRAF3IP2, TRIM32, RGS16, GREM1, TIPARP, EN1, SERPINB2, ITGB1, SEPTIN11, S100A4, HMCN1, PAPSS2, PTPRM, CBLB, ADAM12, CNN1, LPXN, GRIA3, ISLR
Column: emmm0001-0236-SD2.xls-C2-Unnamed_1
Caption: differentially expressed that we, then, subjected to two-way hierarchical tree clustering (Fig 1 and **Table S1**)

Genes (39): PRRX1, ITGA5, DPYSL2, HMCN1, ANGPTL4, TWIST2, INHBA, ADAM12, WNT5B, ITGB1, LIF, PTHLH, SGCD, EN1, AOC3, CD36, CBLB, COL6A1, ISLR, ADAMTS6, PAPSS2, COL6A2, CPXM2, UNC5B, DACT1, RGS16, LPXN, ITGB5, CPE, WNT5A, TAC1, DCSTAMP, GRIA3, SPRY4, VCAN, GREM1, PODXL, CDH13, RGS3
Column: emmm0001-0236-SD2.xls-C2_enriched_ontologies-Supplementary_Table_2_-_Detailed_cluster_and_biological_association_gene_lists_clusters_C1_-_C5
Caption: differentially expressed that we, then, subjected to two-way hierarchical tree clustering (Fig 1 and **Table S1**)

Genes (208): RBFOX2, ENO1, P3H2, RYK, ATP9A, CAPN1, FAM216A, SPATS2, GLCE, MALT1, GNAI1, TRIT1, TSKU, COL6A3, SIX4, ANTXR2, MME, PCOLCE, GNAS, IDE, PXDN, MAP3K5, EXOSC7, CNRIP1, ZNF215, BNC2, FBLN1, IRX2, ATP2A2, ADA, SLC25A22, CDH11, ZNF521, CACHD1, NOM1, GATA6, H2BC5, TMTC1, HRH1, OSR1, CHST15, PABPC4, IP6K2, BPTF, RASSF2, HMGA2, RAB27A, ADM, SLC16A1, ARHGAP6, STAT5B, HS3ST3A1, EGFR, MMP1, MEIS2, SLC39A11, SLC38A1, SLC1A3, THOC5, CTTNBP2, EFEMP1, SEPTIN8, NFIB, THY1, IGDCC4, TRIB1, TBX3, MSX2, PTGS2, FHL1, DOCK10, EXT1, SOX9, ATP8B2, STEAP1, STC2, MEIS1, MXRA5, TPBG, COLEC12, TEX10, ACSS2, UBB, ZEB1, EPHB4, FZD7, TMEM200A, PGAP4, TFB1M, PIAS3, SPRY1, TLE4, SMARCD3, SETBP1, FAM167A, PLAU, FBN2, FGFR1, SLC38A2, SHROOM3, F2R, LRRC8C, MPZL1, PDE5A, LRP11, ADAMTS3, FCGRT, TNFRSF21, APBA2, TFPI, PSTPIP2, PBX1, ZNF618, FCHSD2, DCLK1, NRDC, BASP1, RIPOR2, KCNMA1, TRHDE, ASAP3, RNASET2, PMAIP1, GFPT2, SHOX2, USP3, IER5, RAD1, CNTNAP1, STEAP2, SGPP1, PCDH18, ARHGAP29, ARSJ, FOXK1, SLC16A7, FOXP1, CD55, DPYSL3, SOX11, ATIC, FIP1L1, BNC1, AMIGO2, IRX3, ETS2, STAMBPL1, TWIST1, NT5DC1, DLG3, ARHGDIB, COL13A1, SLC18B1, NOG, ERRFI1, SMAD3, NFIA, ABCC4, RBPJ, STOM, IER2, FERMT1, DAPK1, THUMPD2, PDGFRA, FGD6, KIAA1549, IGFBP3, CADPS2, PITX2, PTPRG, MAP3K20, MYO6, THSD4, RINT1, CCDC88A, ZFPM2, KIT, LRP4, PCOLCE2, TENM4, SMARCD2, MACROH2A2, SAV1, RNF115, TBPL1, DNPEP, KCNK1, TNFAIP2, LDB2, SOCS3, PTGFRN, SHC1, CLINT1, PTGES, GALNT7, RCAN2, RIOX2, CABLES1, TBC1D4, LEPR, CASP1, MYBBP1A, NPTX1, KCNJ2, SWAP70, ROBO1, SLC25A12
Column: emmm0001-0236-SD2.xls-C3-Unnamed_1
Caption: differentially expressed that we, then, subjected to two-way hierarchical tree clustering (Fig 1 and **Table S1**)

Genes (35): PCDH18, GLCE, DCLK1, PBX1, AMIGO2, SOCS3, MALT1, ROBO1, FHL1, THY1, MAP3K5, NOG, SHC1, DPYSL3, CASP1, APBA2, F2R, PDGFRA, MPZL1, BPTF, KIT, IP6K2, DAPK1, NPTX1, SOX11, EGFR, RCAN2, PTPRG, MAP3K20, FGD6, FGFR1, EPHB4, SHOX2, IGFBP3, GNAS
Column: emmm0001-0236-SD2.xls-C3_enriched_ontologies-Supplementary_Table_2_-_Detailed_cluster_and_biological_association_gene_lists_clusters_C1_-_C5
Caption: differentially expressed that we, then, subjected to two-way hierarchical tree clustering (Fig 1 and **Table S1**)

Genes (507): KCNE4, SMTN, PCDHB1, HLA-DPA1, GUCA1C, RAB7B, RUNX1, BSDC1, MAP1LC3B, ZNF641, SEC16B, CALM1, RHOB, NAGK, KIF5B, HTATIP2, PLP1, RAB2B, RARA, DCTN6, SERPINE2, NCOA4, CSRP1, KCTD10, L3HYPDH, ZNF649, MICALL1, MMP14, GOLPH3, AIFM2, CSRP2, TICAM2, GASK1A, STARD3, PDGFA, FBXL4, RAB5A, OSTM1, QTMAN, PXDC1, VAMP2, PTPN12, SELENOF, CDC37L1, LMBRD1, ECM1, DUSP18, MBD2, FAM167B, JHY, UBE2D1, CRK, KCNAB1, TBCCD1, ELMOD2, VAMP3, CCDC80, IL11, DKK3, MAP4, TMEM184C, IFI6, CD63, GCC2, CDH15, RNASEH2B, TMBIM1, ANO6, NRBF2, TNNT2, HEXIM1, VIM, CALB2, TLDC2, ANKRD12, COQ10B, ENO2, GPR155, FAM219A, SLC25A20, RAB5B, GABARAPL2, HPS1, BHLHE40, ACYP2, C22orf23, CAP1, SPHK1, EVI5, SLITRK6, ADK, C11orf24, RLIG1, PITPNA, CD59, PDE1C, DMXL1, SYNJ2BP, LAMTOR3, ANXA2, TNFAIP6, LIG4, SEMA3C, RHBDF1, MAPK1, REEP3, EPM2A, PPP2CB, LIN7C, KPNA3, PTPRZ1, BMP8A, WDR45B, ID4, PICALM, TRAPPC10, SLC31A2, OAT, CRBN, ADAMTS2, FBXO36, FOXD3, ASAP2, DOK1, C1orf198, HEPH, TMEM17, CD58, UBE2A, B3GNT2, GOLT1B, SPPL2A, TNFAIP1, BORCS7, TUBB2A, PRUNE2, VAPA, SLC16A4, ERBB2, UBL3, MTM1, TAX1BP3, VPS4B, RASSF8, IKZF4, CNN3, TANGO2, CLN8, P4HTM, RASD2, TIMP3, GAL3ST1, SLC15A4, ACAA1, NICN1, GRM2, VAMP5, PDGFB, PLAAT2, VSTM4, GLTP, ANXA5, TEKT3, IFNAR1, SH3D19, F11, DCBLD2, AP5M1, ARPC5, MVB12B, SH3BGR, KLHL42, STX7, EGF, QPCT, TMEM47, SRPX2, DNAJC24, RAB14, GIPC1, DYSF, SH3GLB1, TLN2, PURA, STARD13, KCND3, TINF2, HTT, OXSR1, DNAL1, CHST8, TIMP2, PTPRE, UFM1, SAMD9, NDEL1, FERRY3, PGM3, SNAI1, PMP22, TP53INP2, CHURC1, GADD45B, TNKS2, EFS, BCL2, N4BP1, KLHL21, CDH19, STX12, IMPACT, SFXN5, TRAPPC4, MYO1E, TOGARAM1, BAIAP2, CDK2AP1, FMNL3, DCTN2, MARCKS, MED15, GOLGA5, UBAP1, FBLN2, RIOK3, HTRA2, CAPRIN1, RASSF1, FEZ1, ITGB7, MAP1B, IGSF9B, PDGFC, SSUH2, HPS5, MMP16, FAM177A1, USP8, TMEM208, DYNLT3, HSPA12A, HLA-DQA2, FARP2, MAP7D1, SKIC3, CCSER2, TXNL4A, TENT5A, PLXND1, HLA-DQA1, SLC35A2, TMEM59, HECTD3, OCIAD2, GPATCH2L, ACTR1A, FAM50B, CLN5, PHLDA3, KIAA0513, MICAL3, TBC1D10A, MTMR9, WIPF1, LOXL3, BMP1, MEX3C, ACTC1, RCBTB2, MT1F, SH3KBP1, HSPG2, PKP1, DENND5A, ADAMTS12, BBOF1, DIP2C, ZNF25, PNMA1, ARRDC4, CREBL2, CDKN2A, PORCN, CD74, FSTL3, ARB2A, SFTPC, TNFSF4, ZEB2, BCL2L2, KCTD7, PTHLH, RAB18, BPGM, MAP4K5, COL7A1, MB, ARPC1B, ANKRD50, SCYL2, FERMT2, MYDGF, RALBP1, BLOC1S2, NOX4, TCEAL9, C1QTNF3, MOAP1, TUBA1A, KRT6B, DUSP3, NAV3, DORIP1, SYN3, IBTK, SLC41A2, GSN, KLHL28, HLA-DRB4, MYO5A, SH3PXD2A, BTBD10, DNAJB5, CDC42EP1, GABARAP, ANO3, HCFC2, NR4A2, PJA2, LRRC15, TMEM45A, TMEM62, BECN1, MMP17, ATP6V1E1, LHFPL1, ARMH4, LIMK2, MIA, FXYD3, COG6, RSU1, PGBD3, BTG1, RHOG, PPP1R12A, SH3GL1, ANKH, ITGB1BP1, COL5A3, GBE1, HACD2, MAP2K2, UBC, ULK2, ARHGEF7, NIPSNAP3A, ITIH5, PSAP, EFCAB14, HIVEP3, NXPE3, FBXO25, MCAM, ACTR10, HLA-DRA, MNMIP1, HLA-DRB1, YPEL2, UNC13B, SLC51A, PRKRA, HAGH, ZBED1, MIGA1, SERINC1, LPCAT2, IL1RAP, CLCF1, HLA-B, RELCH, TOLLIP, RHOA, PLCB1, PDHB, ABHD2, LAMP2, COL4A1, CLDN4, NKAPL, YIPF4, MYL9, TMEM86A, NRXN3, PNPLA8, BACE1, UPRT, HLA-DRB3, GPER1, PLSCR4, ABR, KIAA1549L, KDM1B, GRIK4, PPM1K, MINDY3, CTNNA1, INO80C, PFKFB4, ITGB3, ADAMTSL1, BBS12, WSB2, AMOTL1, RAB10, FRMD8, NIBAN2, SH3BGRL, BICD1, CHRM1, ARF4, FEM1C, RFTN2, SARAF, TCEAL3, DCAF12, PLPP4, TCP11L1, STX2, RPS6KC1, RAPH1, P4HA2, GRIN1, ATG13, RCVRN, NGF, MYL6, KLF13, CLIP4, OTUD7A, WASHC4, CDR2L, ATG101, SLC17A9, PEA15, TMEM184B, AMACR, MOXD1, PPFIBP1, KATNAL1, RDH8, ATOSB, CRYAB, TCN1, CHPF, RBM3, ANK2, COL18A1, B3GALT2, SPARC, CTSO, NAPA, ASAH1, CXXC5, DNAJC3, SUMF1, UEVLD, TMED3, TMED10, RCAN1, SPRYD3, LMO4, RAP1A, DNALI1, SNRNP27, KLK8, DYNC1LI2, RB1, TALDO1, ZMIZ1, SASH1, FYN, CHST11, HBEGF, SMAD4, FBXL3, KLC1, KIFBP, NRBP1, VKORC1, TRAPPC8, INPP5F, FAM204A, TMEM9B, RP2, RASA3, ZMYND11, UCN2, FGL2, LRRFIP2, PLOD1, ARFIP1, RHOQ, CLIC4, HEATR5A, GNAI2, STK40
Column: emmm0001-0236-SD2.xls-C4-Unnamed_1
Caption: differentially expressed that we, then, subjected to two-way hierarchical tree clustering (Fig 1 and **Table S1**)

Genes (102): TNFAIP1, TEKT3, PLPP4, RAB2B, DCTN2, RAB18, CHRM1, PPP1R12A, RHOQ, SYN3, ACTC1, ASAH1, HTATIP2, RAB5B, IL11, EGF, VAPA, HLA-DRB3, HLA-DRB1, PDGFA, TICAM2, CRYAB, CSRP2, USP8, BCL2, FERMT2, FYN, MYO5A, SERINC1, TUBA1A, TMED10, HLA-DQA2, UNC13B, TNFSF4, MIA, CD74, SPHK1, HLA-DRB4, PDGFB, RHOA, RAB10, COL18A1, EVI5, RAB7B, LIN7C, WIPF1, NAPA, RASD2, RAP1A, TRAPPC10, TLN2, SEMA3C, HLA-DPA1, PRKRA, TUBB2A, STX7, PTHLH, TRAPPC4, PDGFC, ITGB3, KLC1, CDKN2A, CNN3, RHOB, SPARC, TRAPPC8, ZMYND11, ARPC5, FARP2, HLA-DRA, PPP2CB, COL4A1, ECM1, GOLT1B, PSAP, GSN, ERBB2, MYL6, MAPK1, TIMP3, CRK, RASSF1, NCOA4, PMP22, MAP4, RAB5A, HLA-B, RAB14, COL5A3, MYO1E, KIF5B, ARF4, ITGB7, RHOG, DOK1, ABR, NRBP1, FMNL3, VAMP3, BTG1, CXXC5, TMEM9B
Column: emmm0001-0236-SD2.xls-C4_enriched_ontologies-Supplementary_Table_2_-_Detailed_cluster_and_biological_association_gene_lists_clusters_C1_-_C5
Caption: differentially expressed that we, then, subjected to two-way hierarchical tree clustering (Fig 1 and **Table S1**)

Paper: PMC3378132 (part 1 of 2)
